Paper: PMC9541363
Source: Rummagene, which extracts columns of genes from supplementary tables. Genes are given as human symbols even where the study used another organism, and not in the table's order.

Column: PRCA-16-2100127-s002.xlsx-TABLE_2-Unnamed_1
Caption: downregulated (p < 0.05, ratio < 0.77) in keloid scar samples (Supporting Information Table **S3a and b**)  Supporting Information  Click here for additional data file
Genes (184): PFN2, PCOLCE, FKBP4, PPA1, CAND1, GLUD1, HNRNPL, KRT1, THY1, CBR1, DMKN, FAP, FSCN1, ALDH7A1, HK1, NDRG1, TPM4, P4HB, KRT5, LANCL1, SERPINB12, DSG1, ATP5F1A, MARCKS, AHNAK2, RCN3, CALR, P3H1, PRDX1, ARHGAP1, XRCC5, FBLN1, SBSN, ALDH2, TUFM, HSPA1B, CALML5, GLO1, IL18, SNU13, SERPINH1, NNMT, EVPL, FN1, COMT, HLA-A, TKT, TNC, EZR, LGALS1, PHB2, VIM, MXRA5, MDH1, COL12A1, KRT15, ACAT1, CKAP4, VDAC1, KRTDAP, HADHB, FMOD, SFN, PDIA3, PRKCSH, GOT2, ATP5F1B, P3H3, LOX, ABHD14B, PSMD13, PKP3, SF3B3, KRT19, CASP14, TUBA1A, S100A16, ARF4, VCAN, CD9, BASP1, XRCC6, AGT, HNRNPA2B1, COL6A3, S100A14, ARCN1, PDIA6, PA2G4, DSC1, PHGDH, FLNB, LRRC15, HNRNPM, PODN, SERPINB5, OLFML1, DHX9, COL5A2, CRABP2, ATP1A1, UQCRC1, UQCRC2, TXN, KRT77, VDAC2, TRIM29, HEXB, RRBP1, DECR1, MDH2, SERPINF1, COPB1, PKP1, CCT3, TXNDC5, CPXM1, NME1, AK1, GFUS, LYPD3, DPYSL3, TGM3, COL14A1, PLOD1, TUBB3, SEC23A, CALU, KRT14, HSPB1, ITGB4, TALDO1, FKBP10, CLIC1, PRDX6, PALLD, FLNA, CTHRC1, SPARC, ANXA5, RAN, CFL1, SFRP4, MRC2, OMD, HIBADH, FLG, PPIB, IPO7, PPIA, LGALS7, ANXA8L1, HSP90B1, LDHB, LRP1, COL5A1, PCYOX1, PRDX4, LRRC59, CTNNB1, CAPN1, CS, COMP, COPA, LGALS3BP, BLMH, A2ML1, SEC13, ACTB, HDLBP, PPL, HSPA5, ARPC1B, FLG2, KHSRP, PGK1, MIF, ASPN, DDX17, UGGT1, GANAB, ANXA6, KRT10, DSP

Column: PRCA-16-2100127-s003.xlsx-TABLE_2-Unnamed_1
Caption: scar tissue samples and nine proteins in the normal skin samples (Supporting Information Table **S2a and b**)  Supporting Information  Click here for additional data file
Genes (17): FH, TACSTD2, P4HA2, ALDH3A2, CTNNA1, P3H4, CBR3, FKBP7, MYH14, RCN1, CRTAP, PDGFRL, NDRG2, UGDH, HEXA, ATP1B3, LASP1
